Paper: PMC4418030
Source: Rummagene, which extracts columns of genes from supplementary tables. Genes are given as human symbols even where the study used another organism, and not in the table's order.

Column: v1.xml-Table_3-Gene
Genes (20): CAMTA1, KRTAP7-1, AKT1, RSU1, APOE, TOMM40, HTR2A, COMT, NCSTN, CTSD, ATRNL1, NRG1, PKN2, PDE7A, FGB, CHRM2, CLSTN2, APOC1, DAOA, KL

Column: v1.xml-Table_4-Gene
Genes (8): PLAA, PCDH8, MCF2L, KRT34, PLEKHA6, CMYA5, NAALADL1, CNST
